Paper: PMC7984428
Gene lists read by software from the paper's tables and supplementary files (Rummagene). Names were converted to human gene symbols, whatever the organism studied; row order is not kept.

Column: fendo-12-625235.nxml--NMD_component
Caption: involves multiple proteins including Upf1, Upf2, Upf3a, Upf3b, Smg1, Smg5, Smg6, And Smg7 (See **Table 2**)  Characteristics of core machinery and effective NMD componentsUPF1(an ATP-dependent RNA helicase)UPF2UPF3AUPF3BSMG1(A PI3‐kinase‐like kinase)SMG5SMG6(A endoribonuclease)SMG7SMG8SMG9
Genes (10): SMG1 SMG5 SMG6 SMG7 SMG8 SMG9 UPF1 UPF2 UPF3A UPF3B
